Paper: PMC12532687 (part 4 of 4)
Source: Rummagene, which extracts columns of genes from supplementary tables. Genes are given as human symbols even where the study used another organism, and not in the table's order.

Column: 41591_2025_3887_MOESM2_ESM.xlsx-Supplementary_Data_23-feature
Genes (540): A2M, AARS1, ABCA1, ABCA13, ABCG1, ABHD15, ABHD2, ABLIM1, ABR, ACAA2, ADAM9, ADAMTS16, ADAMTS9, ADCY4, ADCYAP1, ADM, AEN, AGFG2, AHR, AJUBA, AK5, AKAP12, AKAP5, AKR1C3, ALDH1A2, ALOX15B, ANGPTL1, ANKZF1, ANXA2, ANXA3, ANXA7, APOLD1, APP, ARB2A, AREG, ARG1, ARHGAP24, ARK2C, ARL4C, ARRB1, ATAD3A, ATF7IP2, ATG9A, ATP2B1, ATP5ME, ATP6V1C1, ATXN7L1, AXIN2, AZU1, B3GALT4, B3GNT7, BAHD1, BCAS2, BCL7C, BHMT, BICC1, BID, BLK, BLM, BNC2, BTAF1, BTBD19, BTG1, BTLA, C1QL2, CADPS, CALM1, CALM2, CAMK2N1, CBLN4, CCDC9B, CCND3, CD160, CD1C, CD24, CD27, CD300E, CD300LB, CD300LF, CD72, CD81, CDCA7, CDCP1, CDH2, CDK5R1, CDKN1C, CEBPD, CEBPE, CEP295NL, CEP97, CFAP20, CGNL1, CHCHD10, CHCHD7, CHIT1, CHML, CHST13, CHST2, CHUK, CLC, CLCF1, CLEC10A, CLEC4D, CLTCL1, CNOT8, COL17A1, COL18A1, COL8A2, COMMD3, COMMD7, COPRS, COXFA4L2, CPED1, CRELD2, CREM, CRIM1, CRISPLD2, CSDE1, CSF1, CSNK2A1, CSPP1, CST7, CSTA, CSTF3, CTBP1, CTDP1, CTLA4, CTSL, CXCR4, CXXC4, CXXC5, DAB2, DAGLA, DDIT4, DENR, DESI2, DHX58, DIO3, DIXDC1, DNAH8, DOCK1, DOCK9, DRAXIN, DSC3, DSE, DST, ECHDC3, EEF1D, EEPD1, EGR3, ELANE, ELL2, ELL3, EMC1, ENOSF1, EPHA1, EPS8, EREG, ERG, ERLIN1, ERMN, ESRP2, ETS2, EXD3, EYA4, FAM221A, FASLG, FAT4, FBXL13, FBXO32, FBXO38, FCER1A, FCGR3A, FCMR, FEZ2, FGFBP2, FKBP5, FLT3, FN1, FOXK1, FOXN2, GABRR2, GADL1, GALNT9, GAN, GCA, GCNT1, GDA, GDF2, GDF7, GFOD1, GFRA1, GLB1, GLB1L3, GPER1, GPR35, GRID2IP, GRIN2C, GRM7, GTPBP8, GZMA, GZMB, HAND1, HAVCR2, HCST, HDLBP, HEG1, HERPUD1, HERPUD2, HES4, HHLA2, HIVEP1, HIVEP3, HJURP, HK2, HLCS, HLX, HOXA10, HPDL, HRNR, HS3ST1, HSPA5, HSPH1, HTR2A, IARS1, IDH1, IER3, IER5, IFITM1, IFNG, IL12A, IL1R2, IL2RB, INHBA, INSYN2A, IPCEF1, IRAK3, IRF6, ISG20, ISL1, KBTBD8, KCNJ2, KDM5B, KHDC1, KIAA0513, KIAA1614, KIAA1671, KIF23, KLF11, KLF2, KLF5, KLF6, KLF9, KLRK1, KRCC1, KRT19, KRT86, LAIR1, LATS2, LFNG, LITAF, LMCD1, LRP2, LRP5, LRRC4C, LY6D, LY9, LYPLAL1, MACIR, MACROD2, MAEA, MAFA, MAP4K5, MARCHF1, MARCKSL1, MBTD1, MCL1, MEGF6, MEN1, METRNL, MGMT, MIB1, MICAL3, MIIP, MIPOL1, MITF, MLC1, MN1, MON1A, MPEG1, MPZL2, MRC1, MSX2, MTBP, MTERF1, MYBBP1A, MYOZ3, MYRIP, MZB1, NAALADL2, NAGA, NCAM1, NCR1, NCR3, NCR3LG1, NDE1, NEURL4, NFKBIA, NFKBIZ, NIBAN2, NISCH, NLRC5, NME8, NOD1, NPNT, NPTXR, NR4A1, NRG1, NT5C, NT5DC1, NTM, NUDT16, NUGGC, NUSAP1, OGDH, OGFOD2, OLR1, OPCML, OPLAH, OR2W1, OR6K6, OR6N2, OSBPL10, P2RX5, P2RY13, P2RY2, PARD3, PARP10, PARPBP, PBK, PBX4, PCDH1, PCDHA7, PCDHB7, PCED1B, PCSK4, PCSK5, PDE1C, PDK4, PELI1, PER1, PFKFB2, PGBD5, PGLYRP1, PHF12, PHLPP1, PHYH, PHYHIPL, PIDD1, PIGH, PIGU, PILRB, PKD2, PLA2G4C, PLCE1, PLK2, PLK5, PLPBP, PLTP, PMAIP1, POLQ, PPM1L, PPP2R5E, PPP4R1, PRCP, PRDM1, PRDM10, PRF1, PRKAR2A, PRKCA, PRMT2IP, PRRT4, PRSS23, PRTN3, PSAT1, PTPN13, PTPRB, RAB27A, RAB44, RAI1, RAP1B, RAP2B, RAPH1, RASEF, RASGEF1B, RASGRF2, RCSD1, RETN, RGS1, RGS14, RGS6, RLIG1, RNASE3, RNF135, RNF14, RNF144B, RNF19A, RNFT1, ROBO1, RPS6KA5, RRAS2, S100A11, S1PR5, SALL1, SAP30, SCAMP4, SCAPER, SCARB1, SDCCAG8, SDF2L1, SEC14L2, SEPTIN11, SERGEF, SESN1, SESN2, SEZ6L, SFT2D2, SH2D1B, SH3D19, SH3PXD2A, SH3PXD2B, SHISA6, SIGLEC7, SKAP2, SKIDA1, SLAMF6, SLC25A37, SLC2A5, SLC2A9, SLC38A12, SLC5A4, SLC6A11, SLC6A19, SLC8A1, SLCO3A1, SLX4IP, SMAP2, SMOC2, SOCS1, SPON2, SPPL2B, SPRED2, SSBP2, ST3GAL5, STK4, STOX2, STX1A, SULF2, SYDE2, SYNGAP1, SYNPO2L, SYT12, SYT9, TACSTD2, TANC2, TAOK1, TAPBP, TBC1D10C, TBC1D20, TBC1D22B, TCEANC2, TCF25, TCF7L2, TCIRG1, TESMIN, TFDP2, THBS4, THEMIS2, THSD7A, TIMP2, TIPARP, TLR4, TMCC3, TMEM237, TMIGD3, TMPRSS11D, TMSB10, TNFAIP3, TNFRSF1A, TNFRSF1B, TNFRSF6B, TNFRSF8, TNFRSF9, TNFSF14, TOB1, TOP2A, TP53INP1, TPPP3, TPST1, TRIB1, TRIM10, TRIP12, TRMT11, TROAP, TRPM2, TSHZ1, TTC28, TXNDC12, U2SURP, UAP1, UBE2D1, UBE2H, UBE2S, UBR1, USP31, VOPP1, VSIG4, VSTM2A, WDR17, WDR49, WEE1, WNT1, WNT7A, WRN, XYLT1, ZBED11, ZBTB16, ZBTB20, ZCCHC24, ZDHHC14, ZFAND6, ZFP36L2, ZMIZ1, ZNF260, ZNF441, ZNF471, ZNF668, ZNF787, ZNRF3, ZSCAN18

Column: 41591_2025_3887_MOESM2_ESM.xlsx-Supplementary_Data_24-feature
Genes (533): ABCB10, ABHD3, ABR, ACE, ACP4, ACSS3, ACTA2, ADAMTS19, ADAMTSL3, ADARB2, ADGRG3, ADK, ADM, ADO, ALDH1A1, ALDH1A2, ALDH1A3, ALOX5AP, ALPL, ALS2, AMN1, ANGPT1, ANKH, ANKRD37, ANXA5, AQP9, ARHGAP29, ARHGDIB, ARHGEF28, ARID5B, ARL15, ARL4C, ARL5B, ARRDC3, ARTN, ASAP3, ASTL, ASXL2, ASZ1, ATAT1, ATF6, ATP11B, BABAM1, BAG6, BATF, BBC3, BBS12, BCL2, BHLHE40, BLK, BRMS1L, BTG2, C12orf56, C1GALT1, C2orf69, C3, CA4, CACNB4, CAMK2B, CAVIN2, CCDC6, CCL3, CCL4, CCNG2, CCR1, CD164, CD19, CD200R1, CD7, CD83, CDC42SE2, CDC50B, CDCA4, CDH22, CDH23, CDKN1A, CDKN1C, CDON, CDYL2, CELF4, CELSR1, CERK, CFAP77, CHI3L2, CHL1, CHST2, CLCF1, CLCN3, CLEC4E, CMTM2, CNOT6, COBL, COL2A1, COMMD10, COX6B1, COX6C, COX7A2L, CPA3, CPEB2, CPED1, CRACR2A, CREM, CRISPLD2, CRK, CROCC2, CTLA4, CTNNA2, CXCL9, CXCR1, CXCR2, CXCR4, CYGB, CYP1B1, CYP4F3, DAB2IP, DCK, DDA1, DEGS1, DGAT2, DHX36, DIP2C, DIPK1A, DNAJB1, DNAJB9, DNMBP, DPF3, DPH5, DRG1, DUSP2, DUSP5, DUSP6, EBF1, ECHDC1, ECHDC3, EEF1A1, EEF1B2, EFCAB12, EGF, EGR2, EID1, EIF4E, ELAC1, ELOVL5, EML6, EMP1, ENOX1, EPHA4, EPS8, ERP29, EVL, FABP6, FAM110A, FAM168B, FAM43A, FBRSL1, FBXL3, FBXO32, FBXO33, FCER1A, FCGR1A, FCGR3B, FCHO2, FCRL4, FGFBP2, FGL2, FGR, FKBP5, FLOT1, FLVCR2, FMNL3, FOS, FOXRED2, FPR1, FPR2, FRMD4A, FRYL, FST, GALNT3, GASK1B, GATA2, GCNT1, GCSAML, GFRA1, GJD2, GPR183, GPR65, GPX3, GRB10, GRIA2, GSTCD, GTF3C5, GUCY1B1, GYPC, GZMA, GZMH, H1-10, H1-3, H1-4, H2AC16, HAMP, HCST, HDAC4, HES1, HES4, HGF, HJURP, HLA-DRA, HMGCS1, HOXA10, HOXA9, HPSE2, HRNR, HS2ST1, HSP90B1, HSPG2, IARS1, IFITM2, IGF2BP2, IGSF10, IGSF9B, IL1B, IL1R2, IPMK, IRAK2, IRF1, ISG20, ISM1, ITGB8, JDP2, JUNB, JUND, KBTBD3, KBTBD7, KCND2, KCNJ15, KCNK2, KIF27, KIFC3, KIT, KLF11, KLF16, KLF2, KLHL41, KMT5C, KRABD5, KRT19, LAMA1, LAMP1, LATS2, LBX2, LDHB, LDLRAD2, LETM2, LFNG, LGALS1, LIMCH1, LIMS1, LIN7C, LRG1, LRIG1, LYPLAL1, MAD1L1, MAD2L2, MAFB, MAFK, MAP2, MAP4K5, MARCO, MBTD1, MCEMP1, MCF2L2, MDP1, MED21, MEGF6, METTL8, MGAM, MIDN, MITF, MME, MOSMO, MPPED2, MRPL48, MRPS9, MS4A2, MS4A7, MTARC2, MTHFD1, MTHFD1L, MYADM, MYBPC1, MYH11, MYOZ3, NABP1, NACA, NAXD, NDUFS5, NDUFV2, NID1, NKG7, NKX3-2, NMU, NOCT, NR4A1, NR4A2, NR4A3, NRROS, NRXN3, NT5DC2, NTSR1, OMG, OPCML, OR2W3, OTUD1, P2RX5, P4HA2, PAG1, PALLD, PANK4, PAQR3, PARP1, PARS2, PDE7B, PDGFRB, PDIA3, PDIA4, PDIA5, PDK4, PEMT, PGLYRP2, PHC2, PHLDA1, PI3, PIANP, PIGH, PIM3, PIP4P2, PLAGL2, PLBD1, PLCB1, PLCB2, PLEKHF2, PLPPR5, POU2AF1, PPIA, PPIB, PPP1R14B, PRKAG2, PRKAR1B, PRKAR2B, PRKCZ, PRMT2IP, PTGER3, PTGER4, PTP4A1, PTPRD, PTPRN2, PTS, RASGEF1B, RASGRF2, RGCC, RGS1, RGS2, RGS9, RHOB, RIT1, RLF, RNF135, RNF138, RNF144B, RNF220, ROBO3, RPL10A, RPL11, RPL12, RPL13A, RPL14, RPL18A, RPL21, RPL22, RPL23, RPL23A, RPL27, RPL27A, RPL29, RPL30, RPL31, RPL32, RPL34, RPL35, RPL35A, RPL37, RPL37A, RPL4, RPL41, RPL6, RPL7, RPL9, RPLP0, RPS11, RPS12, RPS14, RPS15A, RPS17, RPS18, RPS19, RPS20, RPS21, RPS24, RPS25, RPS27, RPS27A, RPS29, RPS3, RPS3A, RPS5, RPS6, RPS7, RPS8, RPSA, RPTOR, RRP1B, RSPO4, RTN1, S100A12, S100A8, S100A9, S1PR1, SCGB1A1, SEC23B, SEPTIN1, SERPINE1, SESN2, SF3A3, SGPP1, SH3D19, SH3PXD2B, SH3RF1, SLC25A37, SLC2A9, SLC30A3, SLC35A3, SNRPD2, SNURF, SOCS1, SOCS3, SORBS2, SOWAHC, SPIDR, SPON2, SPRED1, SRGAP1, SRRM1, SSBP2, SUPT20H, SVEP1, SYCP3, SYDE2, SYNE1, SYNPO, SYPL1, SYT12, SYT9, TAGAP, TEDC1, TENT5B, TENT5C, TFG, TGFB3, TGIF1, THBS3, THOC1, THUMPD1, TIMP4, TK2, TKT, TLL1, TLX3, TMED7, TMED8, TMEM156, TNFRSF8, TNFSF9, TNIP3, TNKS2, TOM1L2, TOMM7, TP53INP2, TPPP, TPPP3, TPST1, TRIM15, TRIP12, TRMT10C, TRMT6, TRPM2, TSLIG2, TSPEAR, TSPYL1, TUT1, TWF2, TXN2, U2SURP, UBASH3A, UBE2S, UBE2W, UPP1, UQCRHL, VARS2, VAT1, VIT, VPS11, VSTM2A, WDR17, WDR49, WHRN, WNT7A, XPC, XPO1, YPEL5, YWHAG, ZBTB16, ZBTB41, ZC2HC1A, ZC3H12A, ZDHHC11B, ZHX2, ZMYND15, ZNF229, ZNF7, ZNF703, ZNF780B, ZNF92, ZNRF2

Column: 41591_2025_3887_MOESM2_ESM.xlsx-Supplementary_Data_25-feature
Genes (769): ABCC10, ABHD17A, ABL2, ABLIM1, ACSS1, ACTA2, ACTN1, ACTR1A, ADAP1, ADD3, ADGRA2, ADH1B, AGAP2, AGO4, AHCTF1, AIF1, AKAP7, AKR1A1, AKR1B1, ALAD, ALDOA, ALMS1, ANGEL1, ANGPT2, ANK3, ANKAR, ANXA2R, AP1B1, AP2A2, AP2M1, AP3B1, AP4B1, APC, APP, ARAP1, ARB2A, ARF6, ARFGEF1, ARFIP2, ARFRP1, ARG1, ARGLU1, ARHGAP15, ARHGAP29, ARHGAP45, ARHGDIB, ARHGEF1, ARL14, ARL5A, ARL6IP5, ARPC2, ARPC4, ASIC4, ASXL1, ATAD2B, ATF6, ATG9A, ATP13A1, ATP1A3, ATP2B2, ATP6V1E1, ATXN10, ATXN2L, ATXN3, ATXN7, ATXN7L3B, B2M, B3GALT4, BAG5, BASP1, BAZ2A, BBX, BCAS3, BCL2L15, BICRA, BIN2, BKGD, BLCAP, BLM, BLTP1, BLTP3A, BOD1, BPNT2, C18orf54, C19orf47, C2CD5, CALB2, CALM1, CAPN2, CAPZB, CARD11, CARS2, CBX6, CC2D1B, CCDC12, CCN2, CCNH, CCNL1, CCNL2, CCT6A, CD300A, CD59, CDH15, CEACAM18, CELF1, CEP295, CFLAR, CHD6, CHD7, CHD9, CHFR, CHGB, CHORDC1, CHUK, CIC, CIRBP, CKB, CLASP1, CLEC4D, CLEC5A, CLIC4, CLINT1, CLPB, CLPTM1, CLTC, CMTM7, CNNM2, CNOT11, CNST, COA5, COL9A3, COMT, COPS3, COPS4, COPZ1, CORO1B, CORO1C, COX5A, CPD, CPSF7, CRABP1, CRTAP, CRY2, CS, CTC1, CTDP1, CTDSP2, CTIF, CTR9, CTSZ, CUEDC1, CWC27, CYBA, CYFIP2, CYP4V2, DAGLB, DAXX, DAZAP2, DCAF17, DCAF8, DCP2, DCUN1D1, DCUN1D4, DDA1, DDHD2, DDX39B, DDX55, DEF6, DENND6A, DESI2, DGCR8, DGKZ, DHX37, DIAPH1, DIP2B, DMWD, DMXL1, DNAJC1, DNAJC10, DNAJC3, DNPEP, DOCK2, DPY19L1, DROSHA, DUS1L, DUSP1, DVL3, DYNC1LI2, E2F3, ECHS1, EDRF1, EED, EEF1A1, EEF1B2, EEF1D, EFCAB14, EFCAB9, EGLN1, EHMT2, EIF1, EIF2B5, EIF3D, EIF3E, EIF3L, EIF3M, EIF4E, EIF4E2, EIF4G2, ELF2, ELFN2, ELL2, EMB, ENAH, EPG5, EPN1, ERC1, ERGIC3, ERICH1, ETS1, ETV6, EXOC1, EXOC7, FAM135A, FAM193B, FARP2, FASTKD2, FBN1, FBXL15, FBXO38, FBXO5, FEZ2, FKBP14, FN1, FNBP4, FNTA, FOXK1, FTCD, FUT8, FYB1, FZR1, GADL1, GALNS, GALNT11, GAN, GAR1, GATD3, GBF1, GFI1, GFM2, GGNBP2, GHR, GIGYF2, GLB1L, GLG1, GLRX, GLRX2, GMEB2, GMFG, GMPS, GNAS, GNS, GOSR2, GPN1, GRIA2, GRID2IP, GRINA, GRK6, GSDMD, GTF3C2, GTF3C5, GUCD1, H2AC16, H2AX, HADH, HCLS1, HCN4, HDAC2, HDAC4, HEATR3, HECA, HECTD1, HECTD4, HERC1, HERC4, HEXA, HHLA2, HINT3, HM13, HMBOX1, HMCES, HMG20A, HMG20B, HMGB2, HNRNPA0, HOOK3, HOXA10, HRH1, HSPA13, IARS1, IFNAR2, IGFBP2, IKBKB, IKBKE, INO80, INO80D, INSYN2A, IQCB1, IRF2BP1, ITGB2, ITIH3, ITPR3, ITSN2, JADE1, JARID2, JAZF1, JOSD1, JTB, KANK1, KAT2A, KAT2B, KATNB1, KBTBD2, KBTBD3, KCNK10, KCNT1, KDELR1, KDM4B, KHDC4, KIAA1143, KIF18B, KIF26B, KLF3, KLHL18, KLHL8, KMT2D, KRR1, LACTB, LAMTOR2, LCN2, LCOR, LETM1, LGALS8, LHFPL4, LILRA2, LINGO1, LINS1, LIPT2, LRATD2, LRP1, LRP2, LRRC8B, LSM10, LYPLA1, LYRM1, MACF1, MAEA, MAP3K2, MAP4K2, MAP4K5, MAP7D1, MAPKAPK3, MBD4, MBTD1, MCF2L2, MDP1, METTL22, MFAP1, MFF, MIB1, MICA, MIGA2, MINDY3, MKLN1, MLH1, MMP8, MMP9, MOV10L1, MPC1, MPRIP, MRPS15, MRPS25, MSH3, MSL2, MTBP, MTCH1, MTHFD1, MTHFD2, MTIF3, MTMR14, MTMR4, MTUS1, MVB12B, MYC, MYO1G, NADSYN1, NAP1L4, NARF, NARS1, NARS2, NAXE, NCF4, NDUFA5, NEMF, NGLY1, NHERF1, NHLRC2, NIN, NIPAL2, NIPBL, NISCH, NIT2, NOL7, NPM1, NR1D2, NR2C2, NR4A3, NUP153, NUP93, NUS1, NXN, OAZ2, ODR4, OGFOD2, OLR1, OMA1, OPA1, OPTN, ORC4, ORMDL1, OSBPL11, OSM, PAF1, PAIP2, PARP2, PASK, PCDH7, PCED1B, PCYT2, PDGFRB, PDPK1, PFAS, PFDN5, PFN1, PGLYRP1, PGRMC2, PHF12, PHF19, PIGH, PIGL, PIGU, PIGZ, PILRB, PLA2G6, PLAUR, PLB1, PLD3, PLEKHM2, PLEKHM3, PMPCA, PMPCB, PNISR, POLDIP3, POLE4, POLR3D, POMT1, PON2, PPIG, PPM1M, PPP1R11, PPP1R12A, PPP1R12C, PPP1R3E, PPP2R5A, PPP2R5E, PPP4R3A, PPTC7, PRDM2, PRIMPOL, PRKAR2A, PRKCA, PRKCE, PRKCZ, PRKRIP1, PRORP, PROSER1, PRPF39, PRR5, PSENEN, PSMA4, PSMC4, PSMD9, PSME3, PSME3IP1, PSPC1, PSPH, PTBP3, PTEN, PTER, PTK2, PTK2B, PTP4A1, PTP4A2, PTPN1, PTPN21, PTPRU, PTRH1, PUS1, QRICH1, R3HCC1L, RAB11FIP3, RAB8A, RAF1, RAP1B, RAP1GAP2, RAPGEF1, RARG, RASSF1, RASSF7, RBM15B, RBM33, RBM44, RBM5, RBMS3, RBX1, RCSD1, RECQL, RELN, RFC3, RFXANK, RGS14, RGS6, RHBDD1, RHOT2, RIC8A, RIDA, RIN3, RIOK1, RIT1, RNF130, RNF139, RNF144B, RNF181, RNF185, RNF41, RNF6, RNF8, RPA2, RPL15, RPL24, RPL27, RPL29, RPL3, RPL31, RPL32, RPL34, RPL35A, RPL37, RPL8, RPS16, RPS21, RPS5, RPTOR, RRAS2, RSPO2, RTKN2, RYK, S100A4, SAR1A, SART1, SBF2, SCAF4, SCAPER, SCLT1, SDCCAG8, SDF2, SEC22B, SEC22C, SEC63, SELENOI, SENP5, SENP6, SEPTIN1, SERINC5, SERPINA5, SESN2, SETD3, SETMAR, SGPL1, SH3BGRL3, SIAE, SIPA1, SIPA1L1, SKAP1, SLC10A7, SLC12A2, SLC12A6, SLC23A2, SLC25A28, SLC26A1, SLC27A1, SLC43A1, SLC44A1, SLC5A4, SLC66A1, SLC6A6, SLC7A5, SLTM, SLX4IP, SMAD6, SMARCD3, SMIM10L1, SMU1, SMYD3, SNAPC1, SND1, SNRK, SNRNP200, SNRPB2, SNX3, SORL1, SPEN, SPSB4, SRPK1, SRPK2, SRRM1, SRSF3, SSBP1, ST7, STAC, STARD4, STAT2, STAT6, SUB1, SUDS3, SUFU, SUOX, SUSD1, SYF2, SYK, SYNGAP1, SYNJ1, SYNPO2, SYTL1, TADA2B, TAF11, TAF12, TAF2, TAMALIN, TBC1D10C, TBC1D20, TBCEL, TBX21, TCAIM, TCOF1, TEC, TERF2IP, TFB1M, TGFA, TGFBR1, TGFBRAP1, TGIF1, THAP10, THEMIS2, THOC1, THSD7A, TIAL1, TIGAR, TLE2, TMED4, TMEM120A, TMEM127, TMEM129, TMEM131, TMEM183A, TMEM184A, TMEM207, TMEM229B, TMEM59, TMEM63A, TNFSF14, TNIP3, TNKS2, TNPO1, TOP2B, TPX2, TRAF6, TRAFD1, TRAPPC3, TRIM10, TRIM28, TRIM33, TSC1, TSC2, TSC22D1, TTC13, TTC19, TTC7B, TUBA1A, TUBB2B, TUBGCP2, TUT1, TWF2, TXNDC12, U2SURP, UBE2E1, UBE2G1, UBE2W, UBE3C, UBE4A, UBFD1, UBIAD1, UBN2, UBXN1, UFD1, UIMC1, ULK3, UNKL, UPB1, UPP1, UQCRB, USP10, USP16, USP22, USP3, USP39, USP4, VAMP2, VARS1, VDAC2, VEZF1, VOPP1, VPS13C, VPS37B, VPS4A, VPS52, VRK2, VRK3, WDR19, WDR77, WDR82, WIF1, XPR1, XRN1, XYLT1, YKT6, ZBED11, ZBED5, ZBTB17, ZBTB41, ZCCHC7, ZCCHC8, ZDHHC13, ZFAND5, ZKSCAN5, ZNF248, ZNF263, ZNF331, ZNF33B, ZNF346, ZNF408, ZNF423, ZNF45, ZNF609, ZNF655, ZNF668, ZNF790, ZNF827, ZNF831, ZNRF1

Column: 41591_2025_3887_MOESM2_ESM.xlsx-Supplementary_Data_26-feature
Genes (510): ABL1, ABLIM1, ACTR6, ACVR1, ADGRA2, ADGRG3, AHSA1, AK5, AKAP12, AKAP13, AKAP7, ALDH9A1, ALG2, ALK, ANKH, ANKRD46, APP, AREG, ARG1, ARHGAP10, ARHGAP23, ARHGAP24, ARHGAP31, ARHGAP35, ARL5B, ARRDC4, ASAP2, ASB2, ASH1L, ASTN2, ASXL2, ATAT1, ATF3, ATG16L1, ATP2B4, ATP2C2, ATP6V1C1, ATRN, B3GALT6, BCAR3, BCL9, BCLAF1, BMAL2, BMPR1A, BMPR2, BTG3, C1orf21, C5, C6orf132, C8orf48, CABP1, CARS2, CASQ2, CCL3, CCL3L1, CCNE1, CCR3, CCR9, CD163, CD200R1L, CD38, CD74, CD80, CD84, CDH2, CDK6, CDK8, CDNF, CDYL2, CEBPB, CEBPD, CENPP, CERK, CFAP410, CHL1, CHLSN, CHRNB1, CHUK, CISH, CITED2, CLCN3, CLDND1, CLEC4A, CLIC5, CLSTN3, COBL, COPS4, COPS8, CORO1C, CPAMD8, CPVL, CREM, CRTAC1, CSF1, CSPP1, CTSS, CXCL2, DAB2, DAGLB, DAPK1, DAPK2, DCUN1D4, DDIAS, DDX23, DDX55, DDX60, DENND5B, DHODH, DHX58, DKK3, DNAJB14, DNASE1L2, DNMBP, DOCK4, DPF3, DPM3, DSC1, DUSP1, DUSP4, DUSP8, DXO, DYNLL1, DYRK1B, EAPP, ECE2, EEF1D, EGLN3, EIF4A1, EIF4G3, ENTPD1, EPHA4, EREG, ESPN, ETS1, ETV6, EXOC7, EXOC8, EYA3, FAM153A, FAM20C, FAM217B, FBLN5, FGF20, FGL2, FKBP5, FMNL3, FOSB, FOXK1, FRK, FRYL, FUCA1, GABBR1, GABRA5, GAD2, GADD45B, GBP5, GCC1, GCNT7, GFRA1, GIMAP8, GLCCI1, GPAT3, GPER1, GPRC5C, GPX3, GRAMD1B, GRAMD4, GRIA2, GRPEL2, GTF2IRD1, GZMA, GZMH, H1-2, H1-3, H1-4, H2AC20, H2AC8, H2AX, H2BC18, H2BC21, H2BC5, H2BC7, H2BC8, H4C5, H6PD, HASPIN, HBEGF, HCST, HEATR5A, HIC1, HIP1, HIPK2, HIVEP3, HLA-B, HLTF, HSPA13, HSPA1A, HSPA1B, IDH1, IFI30, IFT122, IKZF1, IL1B, INPP5A, INTS3, IPCEF1, IPMK, ITGA4, ITGA9, ITGB2, ITGB8, JARID2, JMY, JUN, KAZN, KBTBD3, KCNE1, KCNJ2, KCNMA1, KIAA0513, KIAA0930, KIAA1671, KIF12, KREMEN1, LAMA1, LCOR, LDLRAD4, LIN7A, LLPH, LMTK1, LNX1, LOC124902694, LRCH1, LRCH4, LRPPRC, LRRC75A, LRRN3, LUZP1, LUZP2, MAEA, MAK, MAPKAP1, MAST4, MCTP1, MED18, METAP1D, MGAT4A, MIB1, MLLT3, MME, MNDA, MOSMO, MPP2, MRPS31, MRTFB, MS4A4E, MT2A, MTIF3, MXRA7, MYC, MYOM1, NAB2, NADK, NAGA, NBEA, NDFIP1, NEDD9, NEK1, NFATC1, NFATC2, NFIX, NKD1, NKX3-2, NLRC5, NOD1, NOTCH1, NR1D2, NR4A1, NR4A3, NRIP1, NRXN3, NSD1, NT5DC3, NUP93, NUTM2D, NXPH4, OGDHL, OLR1, OPCML, OR52N5, ORAI2, P2RY6, PAG1, PALD1, PARPBP, PARVA, PAX5, PAX6, PCDHAC2, PCMT1, PCSK5, PDE4D, PDE6D, PDIA3, PDXP, PEAK3, PER2, PFKP, PGM2L1, PHACTR2, PHF13, PHLDB2, PHLPP1, PIGG, PIGK, PIP5K1C, PKDREJ, PKLR, PKP2, PLEC, PLEKHG1, PLIN3, PMEPA1, PPARA, PPP1R12B, PPP4R4, PREPL, PRKCA, PRMT2, PRPF38B, PSTPIP2, PTK2, PTPRD, PTPRJ, PURB, PUS7, RAB27A, RAB29, RAB6A, RABEP1, RALGPS2, RANBP6, RANGAP1, RAP1B, RAPGEF1, RBFOX3, RBM14, RBM44, RBM47, RBM6, RCAN1, REEP3, RET, RFX2, RFXAP, RGS10, RHOB, RHOQ, RILP, RIPOR3, RNF144B, RNF170, RNF215, ROPN1L, ROR1, RPH3AL, RPL37, RPS15, RPS6KB1, RTN1, RXRA, RYR1, S1PR3, SAMHD1, SASH1, SCPEP1, SDC4, SDCBP2, SDCCAG8, SEC22B, SECISBP2L, SEMA3C, SEMA5B, SERINC5, SESN2, SFXN4, SHLD3, SHOC2, SHROOM1, SIAH3, SKI, SKIL, SLC15A2, SLC16A7, SLC1A4, SLC20A2, SLC44A1, SLC46A2, SLC5A4, SLC61A1, SLC6A20, SLC7A5, SLC7A6, SMAD7, SMC6, SMPDL3A, SNED1, SNX3, SNX9, SORCS3, SORD, SPON1, SPON2, SPSB1, SPTY2D1, SSBP2, SSH1, ST6GAL2, ST8SIA1, STAT5B, STEAP2, STON1, STT3A, SUN2, SYNGR3, TAF4B, TAOK1, TAX1BP1, TENT5C, TFDP1, TGFA, TGFBR3, TGIF1, TGM2, THBS4, THRB, TIA1, TIPE1, TIPE2, TLDC2, TMEM119, TMEM144, TMEM176B, TMEM178B, TMEM229B, TMTC2, TNF, TNFRSF12A, TNFRSF18, TNFRSF1A, TNFRSF8, TNIP1, TNRC6B, TNS1, TOP2A, TOX, TPRG1, TRABD2A, TRIM59, TRIM72, TRMT6, TRPS1, TSPAN2, TSSC4, TTC28, TUBGCP2, TUT1, TWF2, TXNDC12, UBR2, UMAD1, UPP1, USF3, USP3, USP32, USP4, USP46, VASH1, VAV1, VCPIP1, VEGFA, VEZT, VRK2, WBP1L, WDR49, WHRN, WNK1, XXYLT1, XYLT1, YJEFN3, ZBED11, ZBTB16, ZEB2, ZFHX4, ZFP28, ZFP36, ZFYVE28, ZHX2, ZNF222, ZNF469, ZNF517, ZNF609, ZNF667, ZNF668, ZNF703, ZNF721, ZNF787, ZNF790, ZNF841, ZNF853
